Paper: PMC12141046
Source: Rummagene, which extracts columns of genes from supplementary tables. Genes are given as human symbols even where the study used another organism, and not in the table's order.

Column: 41557_2025_1792_MOESM1_ESM.pdf-6-Gene
Genes (15): HMOX1 HSPA1A HSPA1B MAP1LC3B PTGS2 JUN FTH1 SGK1 DUSP10 ZFP36 UBC MT2A GEM INSIG1 FOS

Column: 41557_2025_1792_MOESM3_ESM.xlsx-DMSO_dark_vs_9_405_nm-Expression_of_genes_down-regulated_by_9_under_405_nm_illumination_compared_to_dark-adapted_DMSO_control_fold_change_2_q_0_05
Genes (306): SAMHD1 SREK1 TLK1 RHOB ZFP64 COX6A1 HPS1 RCAN1 USE1 FOSB C2orf76 NDUFS4 OPA1 PLEKHF2 SFSWAP TTC27 MMP3 CHD1 ANKRD1 H2AC6 GLYR1 TNKS2 FRYL KIF13B MAP1LC3B SCD ZNF84 TIPARP SNAP23 TPT1 DNAH5 MT1X CEP120 PHC3 INSIG1 ADGRG6 SRP68 UPP1 SUB1 NFE2L2 COQ10B SQLE PGM2L1 CHMP2B SLC22A15 PPP1R2 CNKSR3 CCNL1 ACBD3 ETS2 ADAMTS1 SCFD1 H3-3B WSB1 DNAJB5 ATF3 C21orf91 MFSD1 KRT10 MT1E ETF1 FOXC1 AMIGO2 GNPDA1 HNRNPA1 DUSP1 ARC PIGA CDKN1C PTGS2 PSMC6 SENP6 HEXIM1 HLA-A PAQR3 TXNL1 NFKBIZ THAP10 ATP2C1 NDUFAF5 LDLR SF3A1 IPMK SLF2 UBB MAN2A1 SIRT1 GUCD1 H2BC15 BCL2L12 EPB41L2 ZBTB10 ZFP36 MCU SLC38A1 MAFF GPATCH8 HNRNPU CNN1 CCDC7 VPS50 HSPH1 SNAI2 ADAR IFRD1 FTL DDIT4 PELI1 ACSL3 FAM53C CREBRF HNRNPA3 OSTM1 PPP1R15A SELENOK UXT SF3B1 TNFSF9 WDR44 LRATD2 HMGCS1 CHML KIF15 RIF1 SKA3 KITLG MT2A CLEC2B PTHLH DDIT3 MYC KLF6 NAA25 FEM1C E2F7 ATXN3 EGR2 FOS KIAA0586 ECD NAMPT ING1 TCEAL9 EXOC6B RNF169 SNAI1 CEP135 PLK4 BBC3 DNAJA4 C11orf96 CNOT6 PPM1D BTG1 EIF4A3 GEM MED1 EFCAB11 SETX HSPA1B PEPD HMOX1 ATP5MGL ANKRD10 JUN RAB7A MXD1 PALM2AKAP2 FDFT1 STX3 PTPN14 GCC2 PRPF38B NUCB2 GNAQ TSC22D1 OSER1 CDKN1A FRG1 LRATD1 ARRDC3 ALG5 MAPK1IP1L BAG3 UTP18 LDAH CRNKL1 SCD5 CTSB ADAMTS6 TUBA1A GLS MTMR9 LURAP1L EFNB1 BTBD7 HUS1 SHISA2 SYNE1 ARFIP1 HSPA8 DNAJB4 COX7B RSBN1 SRSF3 TOR1AIP1 KIDINS220 TBC1D22A MT1G PMAIP1 DUSP5 STRAP RFPL4AL1 KDM5B COPB2 NR4A2 NASP ANLN DIS3 SAT1 PSAP UBC EIF5 MYLIP RSRP1 CEBPB SERPINE2 SEC24A U2SURP DCUN1D5 ZNF114 SRSF7 UFM1 MAGEB2 PHLDA1 DUSP16 COL4A2 IER2 EGR1 APLF NEU1 SLC2A1 GPRC5A ZFHX4 AHI1 EVI2A CITED2 UGDH ITPRIP RUMY1 HSPD1 BOLA2 SFN SPRING1 GCC1 ENY2 GABARAPL1 DUSP10 SLC38A2 UBXN4 DNAJC7 TSC22D3 GTF2B TRIT1 RLF ZNF532 BAG6 ANKIB1 ERRFI1 MYSM1 SGK1 FTH1 DCTN6 EGR4 CHIC2 RSRC2 BCLAF1 HSPB8 ASNS LOC728392 INTS6 TENT5C SESN2 MSMO1 CD47 USP3 THADA GNA12 EPC1 CHMP1B KLHL24 IQCB1 TRA2B PRNP SDCBP PAIP2 EDRF1 RBM39 GAS1 SLC2A3 YPEL5 HSPA1A AFF4 STARD4 KRTAP2-3 NFATC3

Column: 41557_2025_1792_MOESM3_ESM.xlsx-DMSO_dark_vs_9_405_nm-Unnamed_1
Genes (305): NAA25 SLC38A1 ETF1 THAP10 PEPD NR4A2 COQ10B HSPA1A DUSP5 PELI1 SRSF7 PALM2AKAP2 KRTAP2-3 EFCAB11 MT1E H2BC15 RUMY1 PAQR3 GEM GLYR1 DUSP10 MFSD1 GNPDA1 TUBA1A CNOT6 STX3 NDUFS4 ADAR UTP18 PHC3 EGR2 UBXN4 PAIP2 MYLIP MTMR9 H2AC6 EDRF1 ARC ALG5 GLS MCU SAMHD1 ZFP36 MT1G SLC22A15 KIAA0586 SRSF3 SNAP23 H3-3B SF3B1 DIS3 FRYL GCC2 TXNL1 BBC3 RIF1 HNRNPU KIF13B SERPINE2 ECD BAG3 TBC1D22A KITLG SPRING1 TNKS2 HSPH1 BCL2L12 FTL LRATD1 UGDH CRNKL1 ADAMTS6 CDKN1A COPB2 MXD1 FOSB ARFIP1 SDCBP IPMK NDUFAF5 PSMC6 CNKSR3 CDKN1C OSTM1 ZNF114 ZNF84 INTS6 ANLN C2orf76 IQCB1 FOS OSER1 KIDINS220 WDR44 SUB1 EVI2A SGK1 LRATD2 MAPK1IP1L KRT10 ACBD3 NUCB2 DNAJB5 RLF BTBD7 SETX ACSL3 INSIG1 PTHLH KIF15 HUS1 ASNS HSPA8 RHOB ATF3 ERRFI1 MAP1LC3B USE1 SREK1 MSMO1 FRG1 SCD5 SAT1 RSBN1 FAM53C HLA-A MAN2A1 EIF5 PRPF38B GNA12 BTG1 SF3A1 CTSB GTF2B CCNL1 BOLA2 TENT5C SCFD1 EPC1 MED1 GNAQ AMIGO2 ZFHX4 FEM1C SELENOK TSC22D1 ADAMTS1 RCAN1 KLHL24 HSPA1B DNAJC7 SLC38A2 TLK1 GUCD1 ADGRG6 SLC2A3 CEBPB UFM1 GPATCH8 VPS50 USP3 MT2A GCC1 UBC ZBTB10 RSRC2 SRP68 ANKRD1 AHI1 TOR1AIP1 PHLDA1 RSRP1 HSPD1 NFE2L2 HMGCS1 RBM39 OPA1 COX7B ZFP64 HPS1 CHIC2 CEP120 PSAP HNRNPA1 BAG6 SCD CHMP1B DUSP16 ATXN3 GAS1 UXT DUSP1 RAB7A MAGEB2 FOXC1 SYNE1 EGR4 TPT1 EFNB1 CHD1 PLEKHF2 E2F7 ANKIB1 BCLAF1 CEP135 ATP2C1 STARD4 CITED2 MYC C21orf91 ING1 LDLR DNAH5 IFRD1 SNAI1 UPP1 THADA PPP1R2 SKA3 COX6A1 ATP5MGL CHMP2B CD47 CREBRF PLK4 SNAI2 MMP3 NASP SEC24A LDAH RFPL4AL1 MYSM1 EIF4A3 HEXIM1 KDM5B CHML LURAP1L CNN1 GPRC5A C11orf96 TIPARP DCUN1D5 ITPRIP DCTN6 PTGS2 DNAJA4 TRA2B NEU1 CLEC2B GABARAPL1 PGM2L1 APLF SFN EXOC6B YPEL5 ZNF532 SQLE RNF169 TTC27 HSPB8 EGR1 PTPN14 STRAP SESN2 HMOX1 EPB41L2 MT1X COL4A2 MAFF WSB1 PPM1D SLF2 NFATC3 FTH1 PPP1R15A PRNP HNRNPA3 SENP6 NFKBIZ AFF4 SLC2A1 ANKRD10 SHISA2 TNFSF9 IER2 DDIT4 U2SURP ETS2 UBB ENY2 SFSWAP TCEAL9 CCDC7 DDIT3 JUN NAMPT PMAIP1 DNAJB4 TRIT1 ARRDC3 SIRT1 PIGA KLF6 FDFT1 TSC22D3

Column: 41557_2025_1792_MOESM3_ESM.xlsx-DMSO_dark_vs_9_dark-Expression_of_genes_down-regulated_by_9_in_the_dark_compared_to_dark-adapted_DMSO_control_fold_change_2_q_0_05; 41557_2025_1792_MOESM3_ESM.xlsx-DMSO_dark_vs_9_dark-Unnamed_1
Genes (61): CALM2 EGR2 NEK7 SCD OSBP NR3C1 IER2 TM4SF1 SNX12 EPC1 TENT5B HNRNPDL PPP1R15A CAP1 TMEM107 EFNA1 ZRANB1 RCAN1 OBI1 HNRNPU SFN CAV1 ETFA MYL12A CCNL1 TRAPPC4 IPMK GOLPH3L RBM39 PLIN2 SEH1L TPT1 SHOC2 HMGCS1 KRT10 MSMO1 SRSF11 ZC3H4 C11orf96 EMP1 COX5A SQLE CYP51A1 INSIG1 PTGS2 TMEM9B DHCR24 ARRDC3 SGK1 STIL C5orf24 COPS3 MAX TUBA1A MAPK1IP1L E2F6 LDLR SRSF6 EGR1 ATF3 TXNIP

Column: 41557_2025_1792_MOESM3_ESM.xlsx-DMSO_dark_vs_9_405_525_nm-Expression_of_genes_down-regulated_by_9_under_405_525_nm_illumination_compared_to_dark-adapted_DMSO_control_fold_change_2_q_0_05
Genes (153): NCOA4 WASHC4 SERF2 PNPLA8 ADAMTS1 SNAI2 GPRC5A INSIG1 CEP128 C2orf76 GEM TPT1 EMP1 EGR1 TIPARP TBX3 COPS3 FOSB NEK1 ZFP36 GNA12 NAMPT PNRC1 HUS1 SARS1 UTP3 MT1G MSMO1 HMGCR CITED2 CALM2 DNAJC2 FOS SFN GCFC2 EPC1 NOL8 TTC32 ZC3H4 NFKBIZ EXOC6B TTC27 ADM2 KRTAP2-3 ADAR CYP26B1 ATF3 PPP1R10 IPMK USE1 C11orf96 RBM39 PTP4A1 MAP1LC3B HMGCS1 SNRPB JUND HMOX1 METAP1 ZCCHC3 SLC38A2 BNC2 KLHL24 HNRNPDL CREBZF HNRNPU MFSD1 DUSP16 AMIGO2 ANLN PARVB DDIT4 FLRT2 ITPRIP GCC2 UTP18 MYC SPRING1 CDKN1A MYSM1 TIMM22 SDCBP EGR2 ANKRD10 FAM107B EGR4 SGK1 MMP3 SPRY2 CNKSR3 DUSP10 ADAMTS6 CHAC1 H3-3B CEBPB LAPTM4A GAS1 USP3 MDM2 DDIT3 PHF3 ARRDC3 NFIB OST4 PTGS2 IER2 MYLIP DCUN1D5 CCNL1 HNRNPA1 EFCAB11 BTG1 UBR3 GDF15 JUN PPP1R15A CREBRF CHMP1B PIM1 RBM8A NEDD4 NSMCE3 MT2A KLF6 MYL12A UXT SESN2 LMNA MXD1 DNAJC7 AFTPH LONRF1 LOC128125822 BBC3 UBC SCFD1 NEDD9 CAST IQCB1 BRCC3 ZBTB10 PPM1D PABPC1 SMG8 DNAJB5 LSM6 CCDC88A PMAIP1 MAFF RCAN1 PRPF38B SREK1 SLC3A2

Column: 41557_2025_1792_MOESM3_ESM.xlsx-DMSO_dark_vs_9_405_525_nm-Unnamed_1
Genes (152): TIMM22 WASHC4 BTG1 DNAJB5 LMNA HNRNPDL PPP1R10 UBC GCFC2 CREBRF NEDD4 SDCBP NAMPT RBM8A NFIB GDF15 TTC32 USE1 FAM107B AMIGO2 ADAMTS1 ADAR HMGCR MT1G HNRNPU TIPARP ATF3 SREK1 PRPF38B SLC38A2 CCDC88A MMP3 DCUN1D5 ARRDC3 CREBZF CHAC1 EMP1 CALM2 IQCB1 ZBTB10 FOS JUND SGK1 ANLN COPS3 FLRT2 NFKBIZ GCC2 SLC3A2 DUSP16 MAP1LC3B MYL12A NCOA4 MDM2 EGR1 TBX3 UTP3 NOL8 C11orf96 SCFD1 DDIT4 SPRING1 IER2 SARS1 EGR4 EFCAB11 LSM6 DNAJC2 MYSM1 CHMP1B CITED2 JUN EPC1 LAPTM4A ANKRD10 PHF3 BBC3 CEP128 MAFF OST4 GNA12 ZFP36 EXOC6B PNPLA8 UTP18 ADAMTS6 MYLIP SMG8 PPP1R15A ZCCHC3 TTC27 PIM1 AFTPH DDIT3 TPT1 ZC3H4 DNAJC7 FOSB NSMCE3 HNRNPA1 GAS1 CYP26B1 RBM39 USP3 EGR2 MT2A CEBPB MFSD1 MYC UBR3 UXT SPRY2 PNRC1 PPM1D IPMK KLHL24 PTP4A1 INSIG1 KRTAP2-3 BNC2 CNKSR3 CAST DUSP10 HMOX1 H3-3B C2orf76 PABPC1 PARVB CCNL1 SNRPB RCAN1 SFN NEDD9 SNAI2 LONRF1 GPRC5A GEM KLF6 HUS1 NEK1 SERF2 PMAIP1 PTGS2 MXD1 SESN2 MSMO1 ADM2 BRCC3 ITPRIP CDKN1A HMGCS1 METAP1

Column: 41557_2025_1792_MOESM3_ESM.xlsx-DMSO_dark_vs_9_525_nm-Expression_of_genes_down-regulated_by_9_under_525_nm_illumination_compared_to_dark-adapted_DMSO_control_fold_change_2_q_0_05; 41557_2025_1792_MOESM3_ESM.xlsx-DMSO_dark_vs_9_525_nm-Unnamed_1
Genes (97): STARD4 RCAN1 RPF1 EFNA1 VIM ATF3 SRSF11 SMARCA5 TCEAL9 CD9 CCL20 LPIN1 BMPR1A SMG8 ALDOA HNRNPDL DHCR24 TPT1 INTS6 EIF5 EIF2AK3 DPP8 TTC19 BBC3 ZC3H12A C11orf96 RPS23 FBXO28 INSIG1 ING2 SP4 CCNL1 EMP1 ANXA5 EIF4G2 MAFF C10orf88 PIK3C2A FOS ARRDC3 OCIAD1 HIF1A CSRNP1 SRSF2 LONRF1 CAV1 CYP51A1 SF3B1 RBM25 S1PR3 EID1 DROSHA STIL CDKN1A LDLR SRBD1 SFN SGK1 SC5D WDR75 ZFP36 ATP6V1D EGR1 PPP1R15A ETNK1 HSPA8 PRPF39 HMGCS1 ACSL3 CNOT9 SDCBP TXNIP ETFA TSC22D3 ZBTB35 TNKS2 ECT2 PRCP SCD EIF4A3 MRPS6 CUL3 TULP4 HNRNPLL TIPARP IER2 SQLE CAST PTGS2 SF3B4 RPS27 HMGCR WDFY3 EGR2 LZIC GTF2E2 MSMO1

Column: 41557_2025_1792_MOESM3_ESM.xlsx-55_unique_genes_ED_Fig_4d-55_unique_genes_down-regulated_by_9_under_405_525_nm_illumination_compared_to_dark-adapted_DMSO_control_fold_change_2_q_0_05; 41557_2025_1792_MOESM3_ESM.xlsx-55_unique_genes_ED_Fig_4d-Unnamed_1
Genes (53): NSMCE3 TTC32 CHAC1 PIM1 PHF3 MDM2 SARS1 ZCCHC3 CAST JUND SERF2 SLC3A2 LONRF1 TBX3 UTP3 NCOA4 PNRC1 BNC2 DNAJC2 WASHC4 NEDD9 FAM107B NEDD4 CREBZF NEK1 PARVB HMGCR UBR3 FLRT2 CCDC88A TIMM22 BRCC3 CEP128 OST4 GCFC2 LAPTM4A GDF15 NOL8 AFTPH PABPC1 PNPLA8 METAP1 NFIB PPP1R10 PTP4A1 SMG8 CYP26B1 LSM6 SNRPB RBM8A ADM2 SPRY2 LMNA

Column: 41557_2025_1792_MOESM3_ESM.xlsx-52_unique_genes_SI_Fig_6a-52_unique_genes_down-regulated_by_9_under_525_nm_illumination_compared_to_dark-adapted_DMSO_control_fold_change_2_q_0_05; 41557_2025_1792_MOESM3_ESM.xlsx-52_unique_genes_SI_Fig_6a-Unnamed_1
Genes (51): RPS27 PRPF39 RPF1 BMPR1A GTF2E2 DPP8 DROSHA ZBTB35 CSRNP1 OCIAD1 WDFY3 LONRF1 FBXO28 EIF2AK3 MRPS6 TMEM107 EID1 CCL20 TULP4 VIM CNOT9 PIK3C2A RBM25 ZC3H12A EIF4G2 SMARCA5 WDR75 ING2 PRCP ATP6V1D SF3B4 ANXA5 SP4 S1PR3 ECT2 SRBD1 RPS23 LZIC CUL3 ALDOA SRSF2 C10orf88 SC5D SMG8 CAST HNRNPLL ETNK1 LPIN1 HMGCR CD9 HIF1A
